Paper: PMC10660609
Source: Rummagene, which extracts columns of genes from supplementary tables. Genes are given as human symbols even where the study used another organism, and not in the table's order.

Column: JCMM-27-3526-s008.xlsx-Sheet1-Table_S5_567_intersected_target_genes
Caption: differential analysis in GEO microarray data, yielding 567 intersected target genes (Figure 2H; Table **S5**)  Table S5  Click here for additional data file
Genes (561): ONECUT1 ADGRL2 NFIX KCNIP3 COL22A1 HPGD LRFN4 LMO3 CACNG4 MBD2 KLF10 MTURN IGF2BP3 ATP1A2 SYT7 EDN1 JCAD F13A1 ITGB8 GDF11 CGNL1 SEMA5A PCDHA12 COL3A1 PLCL1 TM4SF18 MXD4 RPGR TARS1 RAD51 FBXO32 DIPK2B TSPAN5 LYVE1 JAM3 DLC1 SACK1G OTUD7A ONECUT2 ZNF423 CA2 HGF LMNB1 RASGEF1A DMRT3 COL10A1 SPTBN1 SRPX2 COL4A5 RNF125 FHL5 HBEGF KIAA0040 TACC1 JPH2 CHAC1 EIF4E3 HMGA2 SH3D19 OSMR CDKN1C CD86 ESRP1 HOXA4 GAN RNF207 MAP3K3 H1-0 HIC1 SCN4B ANO6 GREM1 UBFD1 CALCOCO2 ZBTB4 UCK2 CTNND2 MSH6 PCDH18 PNRC1 APC2 CTTNBP2 NCKAP5 RIC3 SLC6A1 ADARB1 CACNA2D2 LGALSL PERP SPRY1 SOX17 MMP11 SH3BP5 NETO1 DDR2 CPEB1 ARHGEF15 SPINDOC MGLL ORC2 NAP1L5 FGF9 FOXN3 EPHB2 FA2H MRAS PGR BMAL2 POLR2D WNT3 HOXA10 CADM3 IPO7 LRIG3 MEX3A HIF1A FAM131B AK4 MIPOL1 PDGFB RNF19B FOXO1 DLG5 ITPR1 RSPO2 ARL3 PRELP NMNAT3 STRN VXN GAB3 VGLL3 MITF RGS20 NDST1 ITGA1 SLC5A9 TFDP2 PMAIP1 SORT1 SCARA3 ENTREP2 SBK1 MAP3K9 LBH GATA6 FAM199X PDGFRA DAPK1 XKRX DNAAF9 CAB39L FIRRM FKBP4 PDE8B ABLIM3 BZW2 ADRB1 DUSP1 TTC39C GAS7 RIMS4 SECISBP2L RDX ZC4H2 SRRM4 CRTC3 GPD1L TJP1 ONECUT3 CDCA8 FRZB PTPRB NAA50 KCNK12 RRM2 GPR146 WASF3 PRDM5 FLVCR1 CEP85 E2F3 EPAS1 STEAP3 RAB8B CLPB HEG1 SNX1 DACH1 EGR3 SH2B3 DKK3 HS3ST2 DEPDC1 TGFBR3 PIEZO2 POPDC1 FBXO41 DAB2 BICDL1 TSPAN2 EZH2 PRICKLE1 GRHL2 GPSM2 HOXA5 RCC1 NEK3 C7 TBX5 ZCCHC24 ZNF608 GPR37L1 ANKRD1 CD81 ARHGAP32 CPEB3 EFNB2 SAMD5 CXCL12 E2F7 PAK1 ORC5 SLC41A2 SOSTDC1 MSI2 GABRB2 NR2F2 COL14A1 USP53 NPY1R DNAJB4 GSR ALDOA PTGFR OTULINL ROBO2 XPR1 YBX2 SLAIN2 SGCD PCDHA6 MTA3 NAA25 TMEM156 TSC22D1 MYRIP C3orf70 TP53INP2 CLDN12 CNOT1 ADCY9 CELSR3 ST18 TRMT9B PCDH17 PXMP4 ARHGAP18 SYT11 SCN2B PAPPA SALL4 NKRF GRHL3 SSPN TDP1 PURG LDLR PSRC1 PIP4P2 HEY1 SDC2 SULF1 GNG4 ZBTB16 ZEB2 SOX5 ZNF385B HELLS KIT PRICKLE2 SLC39A14 FOXF1 ELMO1 PDE3B SASH1 DOK6 EMP2 PTPRD RAB3B FYCO1 ZC3H12B LRRC49 SMPD3 NTN4 FHOD3 SLC9A9 PLXDC2 SEMA6A DCDC2 SAP18 PLCXD3 HILPDA TIMCC MYCBP IPMK CDC25A MEF2C NOVA2 GNPNAT1 DES MASTL KANK2 ZNF217 GALNT7 MYO19 THBS2 PTCHD1 USH1G IGSF10 EGLN3 PRKD1 REEP1 GHR PRKCE ITPRIP PCYOX1 RASSF2 LSM14B PADI1 GINS2 ADAMTS14 LGR4 S1PR1 CAV3 ADGRG6 PTGIS DRAM1 LCOR SESN1 MSRB3 SLC1A1 KPNA2 ARHGEF26 SLC2A1 DORIP1 NPAS2 KLF9 FAM162B NPR3 LSAMP IKBKE POLR3G TUB DIRAS1 BPIFB2 PTPRG GPRC5A B3GALNT2 DPYSL3 XPO1 CDC42BPG SCN3B SYCE3 TFR2 MAOB CFL2 RADIL DKK2 SPARC TMPRSS2 RUNX1T1 ETV1 ST6GALNAC3 HOOK1 SPOCK2 HLF C1orf21 AURKA PLXND1 PRR5L AJAP1 LOXL2 ARG2 RGS17 TFAP2C TNIK VSIG10 COL4A4 ADGRB3 FANCA TCF4 C6orf141 ADGRL3 FOXD3 GUCY1A2 AFF2 CLIC2 PTPRM GATC MINAR1 ADAMTS8 RIMS2 MSI1 GLIPR2 PYGO1 TCF19 ERBB4 PKIA FSTL4 SLC2A12 THSD7A ARHGAP20 IQSEC1 PCDHA3 PPARGC1A RAPGEF4 MTMR1 MAPK4 CORO2A ADAMTS1 SLC7A11 RELN CCN2 DTX2 TSPAN18 DPYSL2 SP8 SLC9A2 ENPEP CDK5R1 SYNGR1 RBM24 LIFR ITGB3BP ZEB1 PITX2 TRPC3 BMP2 CDC6 ERO1A ARHGEF37 TMEM184A STN1 SMOC2 SEC14L1 NFIA YOD1 TMEM200B KCNQ3 MME PLXNA2 HOXC9 TMEM213 PALM2AKAP2 CKS2 DNA2 GAB2 SEMA6D ASXL3 ERP44 FHIP1A TEK FLRT3 LHFPL6 NKD1 PRSS22 SNCB TFAP2A ATP8A2 EBF1 ATL3 SLIT2 MMP14 NXPH3 CORO2B DEPDC1B FGF11 MSMP FREM2 NDRG4 FRMD5 SCUBE3 PHACTR2 NACC1 KLHL31 AQP4 PLPP3 ETS1 CNN1 AFAP1L1 TSPAN12 SCN1A PFDN4 CLSTN2 CAMK2N1 FAM91A1 MNX1 GLDN HCN3 FOXL2 RHOBTB1 CADM2 TMX4 CYBRD1 PGF STAB2 FRMD4B RALGPS2 LIN7A NOG NIPAL4 RUNX2 BDNF MYLK PAX9 ADRB2 OTUD1 UGT8 SLC4A4 VWC2 ROR1 FAM47E CALM1 STXBP1 CACNA1E ZNF662 PTPRR COL1A1 DOCK4 CRTAP THRA ACVRL1 BMP5 SLC16A2 GJA5 ARHGAP28 EIF5 ETFBKMT PDE7B HMGB3 TTK HS6ST2 ESPL1 BTBD3 NCAM2 TRPC6 SV2B METTL8 PRPS2 NSD2 TMOD1 PIK3R1 TLX2 FAM81A FZD4 PCDHA9 KCNK1 LPGAT1 E2F2 PCDHB16

Column: JCMM-27-3526-s008.xlsx-Sheet1-Unnamed_1
Caption: differential analysis in GEO microarray data, yielding 567 intersected target genes (Figure 2H; Table **S5**)  Table S5  Click here for additional data file
Genes (19): SETMAR ASH1L NSD3 KMT2A DOT1L SMYD1 SETDB1 SETD3 NSD2 SETD2 SETD7 SUV39H1 KMT5A KMT2C SMYD2 NSD1 EZH1 PRDM9 EZH2
